Paper: PMC13631839
Source: Rummagene, which extracts columns of genes from supplementary tables. Genes are given as human symbols even where the study used another organism, and not in the table's order.

Column: v1.xml-Table_III-Gene_symbol
Genes (6): CYP1A1, GSTM1, XRCC1, GSTT1, NQO1, CYP2E1
